Paper: PMC12291972
Gene lists read by software from the paper's tables and supplementary files (Rummagene). Names were converted to human gene symbols, whatever the organism studied; row order is not kept.

Column: antibiotics-14-00626.nxml-Table_2-Cytokines
Genes (5): IL10 IL6 IL17A IL4 IL2
